Source: Rummagene, which extracts columns of genes from supplementary tables. Genes are given as human symbols even where the study used another organism, and not in the table's order.

Genes (138): TRIM54, ANKRD1, CXCR3, KLHL41, HSPB7, TSPAN8, HJV, MYOZ1, RIMS2, MUC5AC, NMRK2, KLHL40, CHIA, DAB1, KCNJ11, KRT77, MYOG, ANO4, MYF6, NEB, SALL4, KBTBD12, KLHL31, TTN, APOBEC2, SMPX, STYXL2, NAT8, IL19, BEX1, CASQ1, XIRP2, MYH1, TMC3, ANO5, NALCN, MB, SLC9A2, MYOZ2, TCAP, ALDH1A1, KRT20, ATP2A1, FGF23, SOX2, LMOD3, TMEM182, TNNT3, MYOT, NRAP, PRTN3, IL20RA, KRT8, CKM, MYO18B, SLC35F3, CSRP3, MYADML2, DES, VGLL2, HOXA3, PLEKHS1, CDO1, ASXL3, GADL1, ACTA1, PRL, RGS7, AGBL1, FOXL2, MYLK2, DBX2, CXCR2, MYL1, C10orf71, JSRP1, VSTM2B, MLIP, TMEM233, SBK2, LTF, RPL3L, PLS1, MYBPH, SYT9, TRDN, MYOM2, SMYD1, MYBPC2, ACTN2, MYPN, SMTNL1, SHISA6, KCNC2, C4orf54, PPP1R3A, ARPP21, MUC16, PEBP1, BEX2, ERICH3, SCN4A, ITIH4, ASB18, ARHGAP36, LEMD1, EEF1A2, MYLK4, CDH6, ACTN3, CMYA5, KIRREL2, COX6A2, ART1, RIMS4, PCDH8, AASS, ISL1, CACNA1S, TRIM55, CD209, ADRB1, NEFL, TRIM63, ATP1A2, ALPK3, GRIK1, CKMT2, B3GAT1, OBSCN, TMEM179, PVALB, CLDN7, GALNT14, GAD2, MYBPC1, SHISAL2B, PYGM
Column: 41467_2025_66251_MOESM4_ESM.csv--SOX2_tumorigenesis_signature

Paper: PMC12789432
